Source: Rummagene, which extracts columns of genes from supplementary tables. Genes are given as human symbols even where the study used another organism, and not in the table's order.

Genes (376): AGO1, AGO2, AHR, APOBEC3B, AR, ARID2, ARID3A, ARID4B, ARNT, ATF1, ATF2, ATF3, ATF7, ATF7IP, ATOH1, BACH1, BATF, BCL11A, BCL3, BCL6, BCLAF1, BHLHE40, BICRA, BMAL1, BMI1, BRCA1, BRD2, BRD3, BRD4, BRD9, CBFA2T3, CBFB, CBX1, CBX3, CBX5, CBX6, CCAR2, CCND2, CDK7, CDK8, CDK9, CDKN1B, CDX2, CEBPA, CEBPB, CEBPD, CEBPG, CENPA, CHD1, CHD2, CHD4, CHD7, CHD8, CIITA, CLOCK, CNOT3, CREB1, CREBBP, CREM, CRTC2, CRY1, CTCF, CTCFL, CUL4A, CXXC1, DCP1A, DNMT1, DNMT3B, DPF2, DRAP1, DTL, E2F1, E2F8, EBF1, EBF3, EED, EGR1, EGR2, EGR3, EHF, ELF1, ELF3, EP300, EP400, ERG, ESR1, ESRRA, ETS1, ETS2, ETV5, ETV6, FANCD2, FIP1L1, FLI1, FOS, FOSB, FOSL2, FOXA1, FOXA2, FOXM1, FOXO1, FOXP1, GABPA, GABPB1, GATA1, GATA2, GATA3, GATA4, GATA6, GATAD2A, GATAD2B, GCM2, GFI1, GLIS1, GRHL2, GTF2F1, H2AZ1, HDAC1, HDAC2, HDAC6, HDGFL3, HES1, HEXIM1, HEY1, HIF1A, HIF3A, HINFP, HMG20A, HNF1B, HNF4A, HNRNPL, HNRNPLL, HOXA6, HOXB13, HSF1, IKZF1, IKZF2, IKZF3, INO80, INTS11, INTS13, IRF1, IRF3, IRF4, JMJD6, JUN, JUNB, JUND, KDM1A, KDM4A, KDM5A, KDM5B, KDM6A, KLF5, KLF6, KMT2A, KMT2B, LARP7, LDB1, LEF1, LEO1, LMNA, LMNB1, LYL1, MAF, MAFK, MAML1, MAPK14, MAX, MAZ, MBD1, MBD4, MCM7, ME1, MECOM, MED12, MEF2B, MEIS2, MITF, MLLT1, MLLT3, MNT, MSC, MTA3, MXD3, MYB, MYC, MYCN, MYNN, MYOD1, MYOG, NANOG, NCOA1, NCOR1, NCOR2, NELFE, NEUROD1, NEUROG2, NFATC1, NFATC3, NFE2, NFIA, NFIC, NFKB1, NFKB2, NFYA, NFYB, NFYC, NIPBL, NONO, NR1H3, NR2F1, NR2F2, NR2F6, NR3C1, NR5A2, NRF1, NSD2, OGG1, OTX2, PADI2, PALB2, PARP1, PAX2, PAX5, PBX1, PBX3, PCBP1, PDX1, PEX2, PGR, PHF5A, PHF8, PKNOX1, PML, POU2F1, POU2F2, POU5F1, PPARG, PRDM10, PTEN, RAD21, RAG2, RARA, RARG, RBAK, RBBP5, RBFOX2, RBM22, RBM25, RBM39, RCOR1, REL, RELA, RELB, REST, RFX5, RFXANK, RING1, RUNX1, RUNX1T1, RUNX2, RUNX3, RXRA, SCRT1, SETDB1, SETX, SFPQ, SIRT1, SIRT6, SIX5, SLC30A9, SMAD1, SMAD2, SMAD3, SMAD4, SMAD5, SMARCA4, SMARCA5, SMARCC1, SMC1A, SMC3, SNAI2, SOX13, SOX8, SP1, SP140, SP2, SP4, SP5, SPI1, SPIB, SRC, SREBF2, SRF, SRSF1, SRSF3, SSRP1, SSU72, STAG2, STAT1, STAT2, STAT3, STAT4, STAT5A, STAT5B, SUPT5H, SUZ12, TAF1, TAF15, TAL1, TARDBP, TBL1XR1, TBP, TBX21, TBX5, TCF12, TCF3, TCF4, TCF7, TCF7L2, TEAD1, TEAD3, TEAD4, TERF1, TET2, TFAP2A, TFAP2C, TFAP4, TP53, TP53BP1, TP63, TRIM22, TRIM28, TRPS1, TSC22D4, U2AF1, UBTF, UPF1, USF1, USF2, USP7, VDR, VEZF1, WDR5, WRNIP1, XRCC5, YY1, ZBED1, ZBTB11, ZBTB16, ZBTB33, ZBTB48, ZBTB6, ZBTB7A, ZEB1, ZFHX2, ZFHX3, ZFP64, ZFP91, ZIC2, ZIC5, ZIM3, ZNF143, ZNF22, ZNF263, ZNF341, ZNF35, ZNF362, ZNF366, ZNF384, ZNF467, ZNF580, ZNF600, ZNF770, ZSCAN22
Column: 18_2024_5338_MOESM2_ESM.xlsx-Supplementary_Table_2-Unnamed_3

Genes (19): CEBPB, CREB1, ETS1, ETS2, GATA3, HOXB3, IRF1, IRF8, NFYA, NFYB, NFYC, NR1H3, RELA, RFX5, RFXANK, SP1, STAT1, TP53, ZFP36L1
Column: 18_2024_5338_MOESM2_ESM.xlsx-Supplementary_Table_3-Gene

Paper: PMC11335222
